Paper: PMC9043310
Source: Rummagene, which extracts columns of genes from supplementary tables. Genes are given as human symbols even where the study used another organism, and not in the table's order.

Column: main.nxml--Gene_symbol
Caption: selected pancreatic gene transcripts and housekeeping control genes in adult human islets and gallbladder (**Supplementary Table 4**)  List of TaqMan Primer/Probe Gene Expression Assays for Real-Time qPCR on the OpenArray PlatformPAX4MAFBNOVA1PAX218SPAX6SOX4SOX9PTF1AHNF6 (ONECUT1)HNF1β (TCF2)HNF1α (TCF1)HNF4αGLIS3NKX6.1NKX2.2PROX1HES3NEUROD1GLUT1 (SLC2A1)GLUT2 (SLC2A2)GCKUCN3ISL1GATA4GATA6ARXIGF2POU3F4BHLHA15 (MIST1)HB9 (MNX1)LMX1.2 (LMX1B)LMX1.1 (LMX1A)CDX2GSX1GSX2EXO1REG3ATLR3PPYAIREGHRLPCSK1PCSK2HNF3β (FOXA2)
Genes (33): AIRE, ARX, CDX2, EXO1, GATA4, GATA6, GCK, GHRL, GLIS3, GSX1, GSX2, HES3, IGF2, ISL1, MAFB, NEUROD1, NKX2-2, NKX6-1, NOVA1, PAX2, PAX4, PAX6, PCSK1, PCSK2, POU3F4, PPY, PROX1, PTF1A, REG3A, SOX4, SOX9, TLR3, UCN3
